Paper: PMC13411746
Gene lists read by software from the paper's tables and supplementary files (Rummagene). Names were converted to human gene symbols, whatever the organism studied; row order is not kept.

Column: 13293_2026_930_MOESM1_ESM.xlsx-Supplemental_Table_2-Gene_names
Genes (2144): A2M AAK1 AARS1 AASDHPPT ABAT ABHD10 ABHD11 ABHD14B ABI1 ABI2 ABLIM1 ABLIM2 ABR ACAA1 ACAA2 ACAD8 ACAD9 ACADM ACADS ACADSB ACADVL ACAN ACAT1 ACAT2 ACBD7 ACLY ACO1 ACO2 ACOT1 ACOT13 ACOT9 ACP1 ACSBG1 ACSL1 ACSL3 ACSL6 ACSS1 ACSS2 ACTA1 ACTB ACTBL2 ACTG1 ACTN1 ACTN2 ACTN4 ACTR10 ACTR1A ACTR1B ACTR2 ACTR3 ACTR3B ACYP1 ACYP2 ADAM11 ADAM22 ADAM23 ADAP1 ADAR ADD1 ADD2 ADD3 ADGRL1 ADH5 ADIRF ADK ADPRS ADRM1 ADSS2 AFDN AFG3L2 AGAP2 AGAP3 AGFG1 AGFG2 AGK AGL AGRN AGT AHCY AHCYL1 AHCYL2 AHNAK AHNAK2 AHSA1 AIDA AIFM1 AIMP1 AIMP2 AIP AJM1 AK1 AK2 AK3 AK4 AK5 AKAP12 AKR1A1 AKR1B1 AKR1C3 AKR7A2 AKT3 ALAD ALCAM ALDH16A1 ALDH1A1 ALDH1L1 ALDH2 ALDH4A1 ALDH5A1 ALDH6A1 ALDH7A1 ALDH9A1 ALDOA ALDOC ALYREF AMPD2 AMPH ANK2 ANK3 ANKFY1 ANKS1B ANXA1 ANXA11 ANXA4 ANXA5 ANXA6 ANXA7 AP1G1 AP1M1 AP1S1 AP2A1 AP2B1 AP2M1 AP2S1 AP3B2 AP3D1 AP3M2 AP3S1 APEH APEX1 APLP1 APMAP APOA1 APOD APOE APOO APOOL APP APPL1 APRT AQP1 AQP4 ARCN1 ARF5 ARF6 ARFGAP1 ARFGAP2 ARFGEF3 ARFIP2 ARHGAP1 ARHGAP26 ARHGAP35 ARHGAP44 ARHGDIA ARHGDIB ARHGEF2 ARHGEF7 ARL2 ARL3 ARL6IP5 ARL8A ARL8B ARMC1 ARMC10 ARMCX3 ARPC1A ARPC2 ARPC3 ARPC4 ARPC5 ARPC5L ARPP19 ARRB1 ASAH1 ASAP1 ASMTL ASPA ASRGL1 ASS1 ASTN1 ATAD3A ATCAY ATG3 ATG4B ATG7 ATIC ATL1 ATOX1 ATP1A1 ATP1A2 ATP1A3 ATP1B1 ATP1B2 ATP1B3 ATP2B1 ATP2B2 ATP2B3 ATP5F1A ATP5F1B ATP5F1C ATP5F1D ATP5ME ATP5MF ATP5MG ATP5MJ ATP5MK ATP5PB ATP5PD ATP5PF ATP5PO ATP6AP1 ATP6AP2 ATP6V0A1 ATP6V0D1 ATP6V0D2 ATP6V1A ATP6V1B2 ATP6V1C1 ATP6V1D ATP6V1E1 ATP6V1F ATP6V1G1 ATP6V1G2 ATP6V1H ATP8A1 ATP9A ATPAF1 ATXN10 AUH AVL9 BAG3 BAG6 BAIAP2 BANF1 BASP1 BBOX1 BCAN BCAP31 BCAS1 BCAS3 BCAT1 BCKDHA BCL2L13 BCR BCS1L BDH1 BDH2 BID BIN1 BKGD BLMH BLVRA BLVRB BOLA2 BPHL BPNT1 BRK1 BROX BSG BSN BTF3 BTF3L4 C12orf57 C1QB C1QBP C1QC C1orf198 C2CD2L C3 CA1 CA2 CAB39 CAB39L CACNA1B CACNA2D1 CACYBP CADM1 CADM2 CADM3 CADM4 CALB2 CALCOCO1 CALD1 CALR CAMK1 CAMK1D CAMK2A CAMK2B CAMK2D CAMK2G CAMK4 CAMKK1 CAMKK2 CAMKV CAMSAP2 CAMSAP3 CAND1 CANX CAP1 CAP2 CAPG CAPN1 CAPN2 CAPNS1 CAPRIN1 CAPS CAPZA1 CAPZA2 CAPZB CARM1 CARMIL2 CARS1 CASK CASKIN1 CASTOR2 CAT CAVIN1 CBR1 CBR3 CC2D1A CCDC6 CCDC92 CCNY CCS CCT2 CCT3 CCT4 CCT5 CCT6A CCT7 CCT8 CD200 CD44 CD47 CD81 CD82 CD9 CDC37 CDC42 CDC42BPB CDC42EP4 CDC50A CDH13 CDH2 CDK5 CDV3 CELF2 CEP170 CEP170B CEP41 CETN2 CFL1 CFL2 CHCHD3 CHDH CHGA CHGB CHL1 CHMP1A CHMP2A CHMP3 CHMP4B CHMP5 CHMP7 CHN1 CHORDC1 CHP1 CIRBP CISD1 CIT CKAP5 CKB CKMT1A CLASP1 CLASP2 CLIC1 CLIC4 CLIP1 CLIP2 CLSTN1 CLTA CLTB CLTC CLU CMAS CMBL CMPK1 CNDP2 CNKSR2 CNN3 CNP CNPY2 CNRIP1 CNTN1 CNTN2 CNTNAP1 CNTNAP2 COA6 COASY COL18A1 COL1A1 COL4A2 COL6A1 COL6A2 COL6A3 COMMD8 COMT COPA COPB1 COPB2 COPE COPS2 COPS4 COPS5 COPS6 COPS7A COPS8 COPZ1 COQ9 CORO1A CORO1B CORO1C CORO2B COTL1 COX4I1 COX5A COX5B COX6B1 COX6C COX7A2 COX7A2L COX7C COXFA4 CP CPE CPLX1 CPLX2 CPNE1 CPNE3 CPNE5 CPNE6 CPPED1 CPSF6 CPT1A CPT2 CRABP1 CRACDL CRAT CRIP2 CRK CRKL CRMP1 CRTC1 CRYAB CRYL1 CRYM CRYZ CRYZL1 CS CSDE1 CSE1L CSNK2A2 CSNK2B CSRP1 CST3 CSTB CTBP1 CTBP2 CTNNA1 CTNNA2 CTNNB1 CTNND1 CTNND2 CTPS1 CTSB CTSD CTTN CUL2 CUL3 CUL5 CUTA CYB5B CYB5R1 CYB5R2 CYB5R3 CYC1 CYCS CYFIP1 CYFIP2 CYLD CYRIA CYRIB CZIB D2HGDH DARS1 DBI DBN1 DBNL DBT DCLK1 DCTN1 DCTN2 DCTN3 DCTN4 DCTN5 DCXR DDAH1 DDAH2 DDB1 DDHD2 DDOST DDRGK1 DDX1 DDX17 DDX39B DDX3X DDX5 DDX6 DECR1 DENR DGLUCY DHX15 DHX9 DIABLO DIRAS2 DKK3 DLAT DLD DLG3 DLG4 DLGAP3 DLST DMD DMXL2 DNAH1 DNAJA1 DNAJA2 DNAJA3 DNAJB1 DNAJB2 DNAJB4 DNAJC11 DNAJC5 DNAJC6 DNM1 DNM1L DNM2 DNM3 DNPEP DNPH1 DPP10 DPP3 DPP6 DPP7 DPY30 DPYSL2 DPYSL4 DPYSL5 DST DSTN DTD1 DTNA DUSP3 DYNC1H1 DYNC1I1 DYNC1I2 DYNC1LI1 DYNC1LI2 DYNLL1 DYNLL2 DYNLRB1 DYNLT1 EARS2 ECH1 ECHDC1 ECHS1 ECI1 ECI2 ECPAS EDC4 EDF1 EEA1 EEF1A2 EEF1B2 EEF1E1 EEF1G EEF2 EFHD2 EFTUD2 EHBP1 EHD1 EHD2 EHD3 EIF2AK2 EIF2S1 EIF3A EIF3B EIF3D EIF3E EIF3F EIF3I EIF3J EIF3K EIF3L EIF4A1 EIF4A2 EIF4A3 EIF4B EIF4E EIF4G1 EIF4G3 EIF4H EIF5 EIF6 EIPR1 ELAVL1 ELOB ELOC ENDOD1 ENO1 ENO2 ENOPH1 ENPP6 ENTPD2 EPB41L2 EPDR1 EPHA4 EPHX1 EPHX2 EPM2AIP1 EPN1 EPRS1 EPS15L1 ERC2 ERH ERI3 ERLIN2 ERMN ERO1A ERP29 ERP44 ESD ESYT1 ESYT2 ETF1 ETFA ETFB ETFDH ETHE1 ETNPPL EVL EXOC1 EXOC2 EXOC4 EXOC7 EXOC8 EZR F3 F8A1 FABP3 FABP5 FABP7 FAF2 FAH FAHD1 FAHD2A FAM114A2 FAM162A FAM177A1 FAM241B FARP1 FARSA FARSB FASN FBL FBXL16 FBXO2 FCSK FDPS FDX2 FDXR FECH FERMT2 FGA FGB FGF1 FGF12 FGG FH FHIT FHL1 FIBP FIS1 FKBP15 FKBP1A FKBP2 FKBP3 FKBP4 FKBP8 FLNA FLNC FLOT1 FLOT2 FMNL2 FN3K FN3KRP FNTA FSCN1 FSD1 FSD1L FTH1 FUBP1 FUS FXR1 FXYD6 FYN G3BP2 G6PD GAA GABARAPL2 GAD2 GAK GALK1 GAMT GANAB GAP43 GAPDH GAPVD1 GART GAS7 GATD1 GATM GCDH GCLC GCSH GDA GDAP1 GDAP1L1 GDI1 GDI2 GET3 GFAP GFUS GGA3 GGCT GGH GGT7 GIT1 GJA1 GLIPR2 GLO1 GLOD4 GLRX GLS GLTP GLUL GMDS GMFB GMPPB GMPR GMPR2 GMPS GNA11 GNA13 GNAI1 GNAI2 GNAO1 GNAQ GNAS GNAZ GNB1 GNB2 GNB4 GNB5 GNG10 GNG12 GNG2 GNG3 GNG7 GNL1 GNPDA1 GNPDA2 GORASP2 GOT1 GOT2 GPD1 GPD1L GPD2 GPHN GPI GPM6A GPM6B GPRC5B GPS1 GPX1 GPX4 GRB2 GRHPR GRIPAP1 GRK2 GRM5 GRSF1 GSK3A GSK3B GSPT1 GSR GSS GSTK1 GSTM2 GSTM3 GSTO1 GSTP1 GSTT1 GSTZ1 GUCY1B1 GUK1 GYG1 GYS1 H3-7 H4C1 HACD3 HACL2 HADH HADHA HADHB HAGH HAPLN1 HAPLN2 HARS1 HBA1 HBB HBD HDAC11 HDDC2 HDGF HDHD2 HDHD3 HDLBP HEBP1 HECTD4 HEPACAM HEXA HEXB HGS HIBADH HIBCH HIGD1A HINT1 HINT2 HINT3 HIP1R HK1 HMOX2 HNMT HNRNPA2B1 HNRNPAB HNRNPD HNRNPDL HNRNPH1 HNRNPH2 HNRNPH3 HNRNPL HNRNPM HNRNPR HNRNPU HNRNPUL2 HOMER1 HP HP1BP3 HPCA HPCAL1 HPCAL4 HPRT1 HPX HSD17B10 HSD17B12 HSD17B4 HSD17B8 HSDL1 HSDL2 HSP90AA1 HSP90AB1 HSP90B1 HSPA12A HSPA12B HSPA13 HSPA2 HSPA4 HSPA4L HSPA5 HSPA8 HSPA9 HSPB1 HSPB6 HSPB8 HSPD1 HSPE1 HSPG2 HSPH1 HTRA1 HTRA2 HTT HUWE1 HYCC2 HYOU1 IAH1 IARS1 IARS2 ICAM5 IDH1 IDH2 IDH3A IDH3B IDH3G IGBP1 IGSF21 IGSF8 ILF2 ILF3 ILK IMMT IMPA1 IMPDH2 INA INPP1 INPP4A IPO5 IPO7 IQSEC1 IQSEC2 IRGQ ISCA2 ISCU ISOC1 ISOC2 IST1 ISYNA1 ITGAV ITGB1 ITIH4 ITM2B ITPK1 ITPKA IVD JPT1 KARS1 KATNAL1 KATNAL2 KBTBD11 KCMF1 KCNAB2 KCTD12 KCTD16 KCTD4 KCTD8 KGD4 KHSRP KIAA0513 KIAA1217 KIF1A KIF2A KIF3A KIF3B KIF5B KIF5C KIFAP3 KIFBP KLC1 KPNA3 KPNB1 KRAS KTN1 KYAT1 KYAT3 L1CAM L2HGDH LACTB LAMA5 LAMB2 LAMC1 LAMP2 LAMTOR1 LAMTOR2 LAMTOR3 LANCL1 LANCL2 LAP3 LARP1 LARS1 LASP1 LCMT1 LDHA LDHB LETM1 LGALS1 LGALS3 LGALS3BP LGALS8 LGALSL LGI1 LHPP LIMCH1 LIN7A LINGO1 LLGL1 LMNA LMNB1 LMNB2 LMO7 LONP1 LRP1 LRPPRC LRRC40 LRRC47 LRRC57 LRSAM1 LSAMP LSM2 LSM3 LSM7 LSM8 LTA4H LYPLA1 LYPLA2 LYPLAL1 LYRM7 LZIC LZTFL1 MACF1 MACROD1 MACROD2 MADD MAG MAL2 MAOA MAOB MAP1A MAP1B MAP1LC3A MAP1S MAP2 MAP2K1 MAP2K2 MAP2K4 MAP3K5 MAP4 MAP6 MAP7D1 MAPK1 MAPK10 MAPK3 MAPK8IP3 MAPRE1 MAPRE3 MARCKS MAT2A MAT2B MATR3 MBLAC2 MBP MCCC1 MCCC2 MCTS1 MCU MDH1 MDH2 MDP1 ME1 ME2 ME3 MESD METTL26 MFF MFN2 MGLL MGST3 MICOS13 MIF MINK1 MLC1 MLF2 MLST8 MMAB MMUT MOCS2 MOG MPC2 MPI MPP1 MPP2 MPST MPV17 MRAS MROH1 MRPL12 MSN MT-ATP8 MT-CO2 MT-ND1 MTAP MTARC2 MTCH1 MTCH2 MTCL3 MTFR1L MTHFD1 MTMR2 MTOR MTPN MTSS2 MTURN MTX2 MVD MVP MYDGF MYEF2 MYG1 MYH10 MYH14 MYH9 MYL1 MYL6 MYL6B MYLK MYO18A MYO5A NACA NADK2 NAE1 NAGK NAMPT NANS NAP1L1 NAP1L4 NAP1L5 NAPA NAPB NAPEPLD NAPG NARS1 NAXD NAXE NBEA NCALD NCAM1 NCAM2 NCAN NCDN NCEH1 NCKAP1 NCKIPSD NCOA7 NDRG1 NDRG2 NDRG3 NDUFA10 NDUFA11 NDUFA12 NDUFA13 NDUFA2 NDUFA3 NDUFA5 NDUFA6 NDUFA7 NDUFA8 NDUFA9 NDUFAB1 NDUFAF2 NDUFAF3 NDUFB1 NDUFB10 NDUFB3 NDUFB4 NDUFB5 NDUFB6 NDUFB8 NDUFB9 NDUFS1 NDUFS2 NDUFS3 NDUFS4 NDUFS5 NDUFS6 NDUFS7 NDUFS8 NDUFV1 NDUFV2 NEBL NECAB1 NECAB2 NECAP1 NECTIN1 NEDD8 NEFH NEFL NEFM NEGR1 NELL2 NENF NEO1 NFASC NFS1 NHERF1 NHERF2 NID1 NIF3L1 NIPSNAP1 NIPSNAP2 NIPSNAP3A NIPSNAP3B NISCH NIT1 NIT2 NLGN2 NLN NME3 NMT1 NNT NOL3 NONO NOVA2 NPEPPS NPLOC4 NPM1 NPTN NPTX1 NPTXR NPY NQO1 NQO2 NRBP1 NRCAM NRXN1 NSF NSFL1C NT5C NT5DC3 NTM NTMT1 NTPCR NUCB1 NUCLEOLIN NUDC NUDCD3 NUDT14 NUDT16 NUDT21 NUDT3 NUDT5 NUMA1 NUMBL NUTF2 OAT OBSCN OCIAD1 OCIAD2 OCRL OGA OGDH OGDHL OLA1 OLFM1 OMG OPA1 OPALIN OPCML OPTN ORM1 OSBP OSBPL1A OSTF1 OTUB1 OTUD6B OXCT1 OXR1 P4HB PA2G4 PABPC1 PABPC4 PACS1 PACSIN1 PACSIN2 PADI2 PAFAH1B1 PAFAH1B2 PAFAH1B3 PAICS PAIP1 PAK1 PAK2 PAK3 PALM PALM2AKAP2 PAM PANK4 PARK7 PARP1 PARVA PBDC1 PBXIP1 PC PCBD1 PCBP1 PCBP2 PCCA PCCB PCDH1 PCLO PCMT1 PCP4 PCSK1N PCSK2 PCYOX1 PCYT2 PDAP1 PDCD10 PDCD5 PDCD6 PDE12 PDE1A PDE1B PDE2A PDHA1 PDHB PDHX PDIA3 PDIA4 PDIA6 PDK2 PDK3 PDLIM5 PDXK PDXP PDYN PEA15 PEBP1 PEF1 PEPD PEX5L PFAS PFDN1 PFDN2 PFDN4 PFDN5 PFDN6 PFKFB2 PFKL PFKM PFKP PFN1 PFN2 PGAM1 PGAM2 PGAM5 PGD PGK1 PGLS PGM1 PGM2 PGM2L1 PGM3 PGP PGRMC1 PGRMC2 PHACTR1 PHAF1 PHB1 PHB2 PHGDH PHLPP1 PHPT1 PHYHIP PHYHIPL PI4KA PICALM PIN1 PIP4K2B PIP4K2C PIP5K1C PITHD1 PITPNA PITPNC1 PITPNM3 PKIA PKM PLBD2 PLCB1 PLCD1 PLCD3 PLCL1 PLCXD3 PLD3 PLEKHB1 PLIN3 PLP1 PLPBP PLPP3 PLS3 PLXNA1 PLXNA4 PLXNB1 PMP2 PMPCA PMPCB PMVK PNMA2 PNP PNPLA8 PNPO PON2 POR PPA1 PPA2 PPAT PPFIA2 PPFIA3 PPIA PPIB PPID PPIF PPIL1 PPIL3 PPM1A PPM1E PPM1F PPM1H PPME1 PPOX PPP1CA PPP1CB PPP1CC PPP1R12A PPP1R14A PPP1R1B PPP1R21 PPP1R7 PPP1R9B PPP2CA PPP2R1A PPP2R2A PPP2R5C PPP2R5D PPP3CA PPP3CB PPP3R1 PPP5C PPP6C PPT1 PRAF2 PRCP PRDX1 PRDX2 PRDX3 PRDX5 PRDX6 PRELP PREP PREPL PRKACB PRKAR1A PRKAR1B PRKAR2A PRKAR2B PRKCA PRKCB PRKCE PRKCG PRKCSH PRKRA PRMT1 PRMT5 PRNP PRODH PRPF19 PRPS1 PRPS2 PRPSAP1 PRPSAP2 PRR36 PRRT1 PRRT2 PRUNE1 PRXL2A PRXL2B PSAT1 PSD PSD3 PSIP1 PSMA1 PSMA2 PSMA3 PSMA4 PSMA5 PSMA6 PSMA7 PSMB1 PSMB2 PSMB3 PSMB4 PSMB5 PSMB6 PSMB7 PSMC1 PSMC2 PSMC3 PSMC4 PSMC5 PSMC6 PSMD1 PSMD10 PSMD11 PSMD12 PSMD13 PSMD14 PSMD2 PSMD3 PSMD4 PSMD5 PSMD6 PSMD7 PSMD8 PSME1 PSME2 PSPC1 PTBP1 PTBP2 PTGDS PTGES2 PTGES3 PTGR1 PTGR2 PTK2 PTK2B PTMA PTMS PTPA PTPN11 PTPN23 PTPRA PTPRD PTPRE PTPRN PTPRS PTPRZ1 PTRHD1 PUDP PURA PURB PYCR3 PYGB PYGL PYGM QDPR QKI RAB10 RAB11FIP5 RAB14 RAB18 RAB1A RAB21 RAB23 RAB27B RAB2A RAB3A RAB3B RAB3C RAB3D RAB3GAP2 RAB4A RAB4B RAB5A RAB5B RAB5C RAB6A RAB6B RAB7A RAB8A RAB8B RABEP1 RABGAP1 RABGGTA RABGGTB RABIF RABL6 RAC1 RAC3 RACK1 RAD23A RAD23B RAE1 RALA RAN RANBP1 RANBP3 RANGAP1 RAP1B RAP1GAP2 RAP2A RAP2B RAPGEF2 RAPGEF4 RARS1 RASAL1 RBBP4 RBL1 RBMX RBP1 RBX1 RCN1 RCN2 RDH11 RDH13 RDH14 RDX REEP5 RELCH REPS1 RFK RGN RGS14 RGS6 RGS7 RHEB RHOA RHOB RHOC RHOG RHOT1 RIC8A RIDA RIN1 RMDN3 RNASET2 RNH1 RNPEP RO60 ROCK2 ROGDI RPA2 RPA3 RPE RPH3A RPL10A RPL11 RPL12 RPL14 RPL22 RPL23 RPL30 RPL5 RPL6 RPL7A RPL9 RPLP1 RPLP2 RPN1 RPS10 RPS12 RPS13 RPS14 RPS15A RPS16 RPS17 RPS18 RPS19 RPS2 RPS20 RPS21 RPS25 RPS28 RPS3 RPS3A RPS4X RPS6KA2 RPS7 RPS8 RPSA RSU1 RTCA RTCB RTL8C RTN1 RTN3 RTN4 RTRAF RUFY3 RUNDC3A RUVBL1 RUVBL2 S100A1 S100A10 S100A11 S100A13 S100A16 S100A4 S100A6 S100B SACM1L SAMHD1 SAMM50 SAR1A SARS2 SBDS SBF1 SCAI SCAMP1 SCAMP3 SCAMP5 SCARB2 SCCPDH SCFD1 SCG2 SCG3 SCN2A SCN2B SCP2 SCPEP1 SCRN1 SCRN3 SCYL2 SDCBP SDHA SDHB SDR39U1 SEC13 SEC14L2 SEC22B SEC23A SEC24C SEC31A SELENBP1 SERPINA1 SERPINA3 SERPINB1 SERPINB6 SERPINB9 SERPINE2 SERPINF1 SESTD1 SETD7 SEZ6L SEZ6L2 SF3B2 SF3B3 SFPQ SFXN1 SFXN3 SFXN5 SGIP1 SGTA SGTB SH3BGRL SH3BGRL2 SH3BGRL3 SH3GL1 SH3GL2 SH3GL3 SH3GLB1 SHANK2 SHANK3 SHISA4 SHMT2 SHTN1 SIK3 SIRPA SIRT2 SIRT3 SIRT5 SKIC8 SKP1 SLC12A5 SLC17A7 SLC1A2 SLC1A3 SLC1A4 SLC25A1 SLC25A10 SLC25A11 SLC25A12 SLC25A13 SLC25A20 SLC25A22 SLC25A25 SLC25A27 SLC25A3 SLC25A4 SLC25A5 SLC25A6 SLC2A1 SLC30A3 SLC32A1 SLC3A2 SLC44A1 SLC44A2 SLC4A10 SLC4A4 SLC60A1 SLC6A1 SLC6A17 SLC7A14 SLC8A1 SLC8A2 SLC9A6 SLIRP SMAP1 SMS SNAP25 SNAP91 SNCA SNCB SNCG SND1 SNPH SNRPA SNRPD1 SNRPD3 SNRPE SNRPF SNTA1 SNTB1 SNU13 SNX1 SNX12 SNX2 SNX27 SNX3 SNX30 SNX4 SNX5 SNX6 SOD1 SOD2 SORD SORT1 SPARCL1 SPART SPHKAP SPR SPTAN1 SPTB SPTBN1 SPTBN2 SPTBN4 SQSTM1 SRCIN1 SRGAP3 SRI SRM SRP14 SRP9 SRR SRSF1 SRSF2 SRSF3 SRSF7 SSB SSBP1 STAM STAMBP STAT1 STAT3 STIP1 STK32C STMN1 STMN2 STOM STOML2 STON2 STRAP STRN STRN3 STUB1 STUM STX12 STX1A STX1B STX7 STXBP1 STXBP3 STXBP5 STXBP6 SUB1 SUCLA2 SUCLG1 SUCLG2 SUGT1 SULT4A1 SUOX SURF4 SV2A SV2B SVIP SYAP1 SYN1 SYN2 SYN3 SYNCRIP SYNGAP1 SYNGR1 SYNGR3 SYNJ2BP SYNM SYNPR SYP SYT1 SYT12 SYT2 SYT7 TACC1 TAGLN TAGLN2 TAGLN3 TALDO1 TARDBP TARS1 TBC1D24 TBCA TBCB TBCD TBCE TCP1 TCP11L1 TF TFAM TFG TGM2 THNSL1 THOP1 THY1 TIGAR TIMM10 TIMM13 TIMM44 TIMM50 TIMM8A TIMM9 TINAGL1 TIPRL TJP1 TJP2 TKFC TKT TLN1 TLN2 TMED10 TMED7 TMED9 TMEM126A TMEM14C TMEM263 TMEM33 TMEM65 TMLHE TMOD1 TMOD2 TMSB10 TMSB4X TMT1A TNC TNPO1 TNPO2 TNR TOLLIP TOM1 TOM1L2 TOMM22 TOMM6 TOMM70 TPD52 TPD52L1 TPI1 TPM1 TPM3 TPM4 TPP1 TPP2 TPPP TPPP3 TPR TPRG1L TPT1 TRAP1 TRAPPC10 TRAPPC3 TRAPPC4 TRAPPC6B TRIM2 TRIM28 TRIM3 TRIM36 TRIO TSC22D1 TSC22D4 TSFM TSG101 TSLIG3B TSN TSNAX TST TSTD1 TTC1 TTC7B TTC9B TTC9C TTLL12 TTN TTR TTYH1 TUBA4A TUBA8 TUBAL3 TUBB TUBB2A TUBB2B TUBB3 TUBB4A TUBB4B TUBB6 TUBB8 TUFM TWF1 TWF2 TXN TXNDC17 TXNDC5 TXNL1 TXNRD1 UBA1 UBA2 UBA3 UBA5 UBA6 UBAP2L UBE2I UBE2K UBE2L3 UBE2M UBE2N UBE2O UBE2V1 UBE2V2 UBE2Z UBL4A UBQLN1 UBQLN2 UBXN1 UBXN6 UCHL1 UCHL3 UCHL5 UFC1 UFD1 UFL1 UFM1 UGGT1 UGP2 UNC13A UPF1 UQCC2 UQCR10 UQCRB UQCRC1 UQCRC2 UQCRH UQCRQ UROD USO1 USP10 USP11 USP14 USP15 USP5 USP7 UTRN VAC14 VAMP1 VAMP2 VAPA VAPB VARS1 VAT1 VAT1L VBP1 VCAN VCL VCP VDAC1 VDAC2 VDAC3 VGF VIM VPS13C VPS18 VPS26A VPS26B VPS29 VPS33A VPS33B VPS35 VPS36 VPS45 VPS4A VPS51 VPS52 VPS53 VSNL1 VTA1 VWA5A WARS1 WASF1 WASF3 WASL WDR1 WDR13 WDR37 WDR44 WDR47 WDR48 WDR7 WIPI2 XPNPEP1 XPO1 XPO7 XPOT XRCC5 XRCC6 YARS1 YJEFN3 YWHAB YWHAE YWHAG YWHAH YWHAQ YWHAZ
